Paper: PMC7837046 (part 5 of 6)
Source: Rummagene, which extracts columns of genes from supplementary tables. Genes are given as human symbols even where the study used another organism, and not in the table's order.

Column: mmc4.xlsx-xCell_signatures_txt-Unnamed_77
Caption: Multimedia component 4
Genes (81): AKAP8, APPL1, ATP6V1H, BSN, BUB3, C19orf53, CD163, CDC14A, CEP57, CLEC1A, CLEC5A, CLPP, DENR, DHX38, DPEP2, FAIM2, FZD7, GAS7, GIMAP6, GPR132, GREM1, HAMP, HGD, HGFAC, HP, HRG, HS3ST3A1, IQSEC2, ITIH2, KDELR1, LONRF3, MARCO, MBTPS1, MRPS31, NEUROG2, NKX6-1, OBSCN, OMG, PEX2, PHLDB1, PODXL, PORCN, PRKCE, PTN, RAB3A, RGS9, RNF10, SERINC3, SLAMF8, SLC24A1, SLC5A2, SLC9A6, SLN, SMC5, SNED1, SRF, STAP1, STAT2, STRAP, STX12, SYNCRIP, TAOK2, TBC1D16, TBC1D17, TCAP, TFB2M, TLR8, TMED10, TMEM70, TNNT2, TPT1, TRAPPC3, TRIM29, UBAC1, VSIG4, YLPM1, ZBTB16, ZNF37A, ZNF688, ZNF780B, ZXDB

Column: mmc4.xlsx-xCell_signatures_txt-Unnamed_78
Caption: Multimedia component 4
Genes (80): ACSM5, ANKRD1, APPBP2, ARHGAP26, ASAP2, ATXN2L, AURKA, CCN4, CCR2, CD101, CDC50B, CDK2AP1, CGRRF1, CNKSR1, COPB2, DDN, DDX18, DNAJC2, DNASE2B, EFR3A, EI24, ESS2, FERRY3, GANAB, GGCT, HAP1, HHEX, HMGCS2, HPX, HSPB7, IFT27, IGFBP1, IL17RA, IL18RAP, IL19, INPP5E, ITIH3, KDELR2, KEAP1, KLK5, LILRB2, LYPLA2, MATR3, METAP1, MS4A4A, MS4A6A, MYL11, NEUROD6, NHEJ1, NPY5R, OSBPL11, PCDH12, PCDH9, PIKFYVE, PIR, PPARG, PROS1, PTPRN, RAD21, REC8, RGS16, RGS5, RIPK1, SIGLEC7, SIGLEC9, SLC18A2, SLC49A3, SMC2, SNX3, SPIB, TAOK2, TCF21, TMEM11, TREM2, TRIM10, TSN, UCP3, ZFYVE21, ZNF133, ZZZ3

Column: mmc4.xlsx-xCell_signatures_txt-Unnamed_79
Caption: Multimedia component 4
Genes (79): ABTB2, ADAMDEC1, AGGF1, APBB3, ARHGEF1, ATXN2L, CD209, CHAC1, CYTH2, DCTN6, DDX24, DSTN, DYNLT1, ECD, EFEMP2, EIF2S2, EIPR1, EMILIN1, FKBP15, FSTL4, G0S2, GDF3, GDF5, GMPPA, GNL2, GTPBP4, HAMP, HLF, HP, HRG, HTATIP2, ITIH2, KLF1, KNG1, LDHAL6B, LRRC17, LY86, LYPLA2, MAP7D3, MAST2, MED16, MKRN2, MTMR3, MYL12A, MYOM1, MYOZ1, NTRK1, OASL, OSBPL11, P2RY13, PCP4, PDE5A, PODNL1, PSTPIP1, PTGER2, RAB27A, RANBP3, RARB, RB1, REEP1, RGS9, RORA, S1PR2, SEMA6C, SIGLEC7, SLC66A1, SNAPC4, SNX5, SPTBN5, SYN2, THRAP3, TMPO, TUBG2, TXNL1, VPREB1, ZDHHC24, ZKSCAN4, ZMYM4, ZNF142

Column: mmc4.xlsx-xCell_signatures_txt-Unnamed_80
Caption: Multimedia component 4
Genes (78): ADAM19, AKAP3, ARHGEF1, ARPC4, BTAF1, BTBD8, C1orf116, CHMP5, CIAO1, CILP, CLDN17, CLEC10A, CLEC5A, CNIH4, COPS2, CPA4, DBF4, DEF6, DLC1, ECPAS, EID1, EIF4E2, EMCN, EMILIN1, ERGIC3, FAM32A, FEZ2, GIPC1, GOLGA7, GUF1, HAT1, HPD, HPX, HSD11B1, HYAL1, IL17B, IL18RAP, INTS5, ITIH3, KIF3B, LGALS4, LHX2, LILRA5, LSM6, MANF, MTDH, NTRK2, NUBP2, PDE9A, PEX11B, PRDX4, PTPRJ, RARRES1, RASL11B, RBL1, RTN1, SGK1, SIGLEC8, SIGLEC9, SLC38A7, SLC49A3, STAR, SYPL1, TMEM70, TNFRSF14, TPI1, TREM1, TTK, TUSC2, U2AF2, UBE2D2, USP14, USP36, YKT6, ZDHHC24, ZNF155, ZNF324B, ZNF771

Column: mmc4.xlsx-xCell_signatures_txt-Unnamed_81
Caption: Multimedia component 4
Genes (76): ACSL6, ACTR1A, ADAMDEC1, ADO, ANAPC5, AZIN1, BAG5, BCAS2, BCL2L13, CACNA1H, CCR2, COPZ2, CORO7, CSRP3, CUTA, DCTN6, DHX38, DOK2, ELL, GAR1, GDAP1L1, GNA13, GPR52, HPGDS, HPN, HRG, HSD17B2, HSPB7, IBTK, IGFALS, IMP4, INPP4B, IPO13, IRX4, KNG1, KSR1, LBX1, LEFTY1, LIPC, MACROH2A1, MAP4K5, METAP2, MS4A6A, MYL9, NCBP2, PAX7, PEG3, PLEKHB2, POMT2, PPM1F, PRKRA, PSTPIP1, RAB3B, RARRES2, RGS9, RHOT1, RRAS2, RRM1, SCN1A, SEC24C, SF3B5, SIGLEC7, SLC1A4, SLC25A24, SOX18, TMEM59, TNR, TRAF1, TSHB, UBE2D3, VAMP3, VPS53, XPOT, ZBED2, ZBTB1, ZBTB16

Column: mmc4.xlsx-xCell_signatures_txt-Unnamed_82
Caption: Multimedia component 4
Genes (74): ADCK2, ANGPTL4, ANKRD55, ARHGEF1, ARHGEF15, ASAP2, AVIL, BAG2, BAG3, BAHD1, BFSP2, CAMKV, CCL1, CCR9, CD93, COL5A3, CTNNA3, DACT1, DIRAS3, DNAJA2, ERGIC3, GLRX2, GNL2, GYG2, H2BC13, HPX, HYAL1, IGF2BP3, IL18RAP, ITIH3, KEAP1, KIF2C, LECT2, LUC7L3, MAOB, MAP3K2, MIER2, MRPL40, MYH13, N4BP1, NCKAP1, NOP10, NPTN, NUP93, ODR4, ORMDL2, OTOF, PDHA2, POSTN, PPM1F, PSTPIP1, REM1, RETN, RGS4, RHBDF2, ROBO4, SAE1, SERPINI1, SEZ6L, SH3GL2, SIGLEC9, SLC12A2, SLC61A1, TMEM33, TMEM59L, TNFRSF4, TP73, TXNDC9, TXNL1, UBE2N, WNT2, XPOT, ZBTB1, ZNF174

Column: mmc4.xlsx-xCell_signatures_txt-Unnamed_83
Caption: Multimedia component 4
Genes (75): ACTR1A, ADAMDEC1, ARL8B, ATP2C1, ATP5MJ, CCL2, CCN4, CD160, CD163, CLEC1B, COMMD9, CPSF1, CRLF1, CROCC, DERA, ENDOU, FAIM2, GANAB, GPR173, GPR52, GRAP2, H2BC14, HMGN4, HRG, IARS2, IGFALS, JTB, KHK, KIF20A, KIF3B, KYNU, LGALS4, LILRB1, LSR, MAT1A, MXRA8, MYL11, NKAIN1, PCTP, PGRMC1, PIP4K2C, PLP1, PPCS, PPP1R13L, PPP3CA, PREPL, PTP4A2, RALY, RAMP3, RASIP1, RRAD, RRAS2, SEC24A, SHMT2, SLAMF8, SLC1A6, SMPX, SNED1, SNX17, SOX10, TBC1D16, THAP3, TMED7, TMEM161A, TOP3B, TRIM32, TRPC3, TSPAN2, TXN, TXNL4B, UQCRC2, UTF1, WDR59, ZIC3, ZWINT

Column: mmc4.xlsx-xCell_signatures_txt-Unnamed_84
Caption: Multimedia component 4
Genes (75): ACTR1A, BET1L, CBLL1, CCDC88A, CD101, CD300C, CFDP1, CNBP, COPS6, CTR9, CXCL12, DDX49, DHRS3, DMAC2, DPEP2, EIF3M, FAM120A, FBXL18, GANAB, GIT2, GPR68, GPR87, HAMP, HDHD5, IGFBP1, INHBC, ITGA8, ITIH3, KLKB1, LIPC, MAML1, MBL2, MED9, MINPP1, MMP24, NDUFAF1, NPHS2, OBI1, OLFML3, OTOF, PARK7, PCGF3, PMFBP1, PMP2, PMPCA, PRKCG, RAB11FIP2, RNF11, RNF8, RWDD1, SALL1, SCAMP1, SIGLEC9, SLAMF1, SLC16A6, SLC24A2, SLC38A10, SLC6A1, SNX17, SOX14, SP100, SPAG9, TAF1B, TMED10, TMEM39B, TTLL5, TXNDC9, TYR, UBE2D4, UQCR10, VRK2, WBP4, WDR41, YIF1A, ZNF654

Column: mmc4.xlsx-xCell_signatures_txt-Unnamed_85
Caption: Multimedia component 4
Genes (75): ACSBG1, ADAMDEC1, ADAMTS2, ADIPOQ, ANP32B, ASB4, B4GALT3, BAG2, CLPP, COL14A1, COPS8, CROCC, CSTF2T, DAP3, DCAF7, DNAJC13, DNASE2B, DYNC2I1, EDF1, FGL2, GIMAP4, GRAP2, HES2, HSPB7, INSR, ITIH2, ITM2A, KHK, KLHL26, KNG1, LRRC8E, LYPLA1, MAOB, MAP3K6, MAPK10, MFN1, MS4A6A, MT1G, N4BP3, NBAS, NID2, NOL7, NUP188, NUP85, PDIA6, POU1F1, PSTPIP1, QKI, RAB3GAP1, RACGAP1, RCN3, RNF7, SCG3, SDC2, SEMA6C, SF3B2, SFRP4, SIX5, SLC25A24, SLC8A1, SOS1, SPG21, STAT1, TMEM161A, UBAP2L, UNC5C, USP15, VPS35, WASHC5, XPNPEP1, YIF1B, ZDHHC3, ZMAT4, ZNF444, ZPBP

Column: mmc4.xlsx-xCell_signatures_txt-Unnamed_86
Caption: Multimedia component 4
Genes (75): ABCA6, ADAM20, ADAM21, ADCK2, ARHGEF12, ATG3, AURKA, CALCOCO2, CD101, CDC37, CHD1L, CLDN14, CNIH4, DDX25, DMAC2, EPPK1, ESRP1, ESS2, ESYT1, FARS2, FBXO40, FXR1, GMNN, GTF2H5, HEATR1, HNRNPA0, ITIH2, ITIH3, KLKB1, LAX1, LBP, LILRA1, LSG1, LY86, MAT1A, MORF4L2, MS4A4A, MT1M, MYH13, MYOZ1, NCR1, NECAP2, NOP16, NRBP1, OLAH, OTOF, PCDHGA9, PGAP1, PPEF2, PTPRR, RAMP3, RAP1GAP2, SART3, SEC16A, SEMA3E, SIX1, SLC14A1, SNAP25, SOX13, SPAG7, STAB1, STAT5A, STK25, TMEM184C, TNFRSF12A, TRAF3IP3, TRIM32, TUBG2, TXNDC9, UBA2, UNG, WDR45, XYLT1, ZBTB17, ZNF211

Column: mmc4.xlsx-xCell_signatures_txt-Unnamed_87
Caption: Multimedia component 4
Genes (69): AHNAK, ARHGEF12, ARL2BP, BTBD7, CABP1, CHFR, CTR9, CUL1, EIF4E2, EPN3, EXOC1, GANAB, GLRX2, GRAP2, IFI44, ITIH3, KCNJ8, KCNQ4, KLF15, KNG1, LAPTM4A, LCAT, LMTK1, LONRF3, MBL2, MORC2, MRC2, MS4A4A, MTTP, MYOZ2, NECAP2, NUP210, NUSAP1, OGFR, PABPC4, PACS1, PCGF3, PRDM11, PREB, PREPL, PRKACG, PROZ, PVALB, RAD50, RANBP3, RGS19, RGS6, RNF220, SEC61B, SEMA6B, SLC12A8, SLC22A3, SNCG, SNED1, SPARC, SPATA7, SPOCK3, STX3, TMEM50A, TMPO, TREH, UBE2D4, UFC1, USP34, USP39, UXT, VPREB1, ZC3H7B, ZNF614

Column: mmc4.xlsx-xCell_signatures_txt-Unnamed_88
Caption: Multimedia component 4
Genes (71): ABCB9, AHSP, AKAP13, ASCC3, ATG5, ATP6V1D, ATXN10, BAIAP3, C5orf15, CAMSAP1, CLPB, CPAP, CROCC, DCTN2, DERA, DNAJC13, DPYSL4, FBP2, FBXO9, FNDC3A, GFPT2, GLT8D1, GREM1, ISG15, KHK, KLRG1, KNG1, LBP, LGALS4, LILRB2, LMBR1L, LRPPRC, LYPLA1, MACROH2A1, MIOS, MT1G, MYLK, OTOF, PCDHGB5, PKNOX2, PKP4, PRL, PRND, PTGES3, RAB3A, RGS9, RRP1, RWDD2B, SEC61A1, SKIC3, SLAMF8, SLC25A36, SORL1, SPP1, ST8SIA3, TAGLN, TAP1, TCF25, TIMM17A, TMEM40, TMEM59, TOR1AIP1, TRAPPC2L, TREM2, TSEN34, URB2, USP1, VPS54, ZNF174, ZNF34, ZNF592

Column: mmc4.xlsx-xCell_signatures_txt-Unnamed_89
Caption: Multimedia component 4
Genes (70): ANKRD1, ANO2, API5, ATF6, ATP6V1H, BAG3, CAMK1G, CARM1, CARS2, CASZ1, CDC123, CNOT1, CTDSP1, DLGAP5, DTL, FERMT1, GPRC5B, GREB1, HDHD5, HS3ST3A1, HTATIP2, ICMT, IFT46, KALRN, KCTD2, KIF23, KLKB1, LCAT, LECT2, LUC7L3, MADCAM1, MAN1A1, MAPK12, METAP2, MPHOSPH6, MT1M, NDUFAF1, NNMT, NR2F1, OTUD4, PAPOLA, PITPNB, POMT2, PPM1F, PRDM11, PSMD14, RGS7, RNF11, RTN3, SCARF1, SCGN, SEC14L5, SLC13A2, SLC35B1, SLC49A3, SST, STK25, STMN4, SYP, TBX2, TOMM20, TREM2, TREX1, UPF2, URB2, VPS35L, WDR41, ZBTB16, ZBTB39, ZFTA

Column: mmc4.xlsx-xCell_signatures_txt-Unnamed_90
Caption: Multimedia component 4
Genes (69): ADCK2, ALDH1A2, BTBD1, CD93, CDIPT, CLEC10A, CLPP, CNKSR1, CUL7, DENND1A, DLEC1, DNAI1, EDC4, EDIL3, ENOSF1, GAR1, GIPC1, GNG13, HRH4, HSD17B12, INTS15, KAT5, KCNQ4, KCTD5, KDELR2, KIF14, KIF17, KNG1, KRT75, LGALS4, LMCD1, LMOD1, MAST1, MT1F, MTCH1, MTTP, MYO16, MYOZ1, NCAPG2, NCOR2, NRBF2, ORM1, PKNOX2, PNMA2, POGK, PRPF18, RASL12, RGS16, SCN7A, SEMA6B, SF3A1, SLC2A9, SLC66A1, SNPH, SNX17, SPAG8, SUB1, TAC1, TAGLN, TCN1, TFPI, TOP3B, UBXN2B, YIPF4, ZBTB39, ZFYVE16, ZMPSTE24, ZNF174, ZNF471

Column: mmc4.xlsx-xCell_signatures_txt-Unnamed_91
Caption: Multimedia component 4
Genes (68): ACBD3, ACTR1B, ARPC2, BCKDK, C11orf58, CAMKK2, CCL21, CDCA8, CER1, COL5A3, COMMD8, CRYZL1, DCTN2, DDX27, DENR, DSTN, EMID1, GDF5, GIT2, GNLY, GPR107, GPR37L1, HAMP, HAUS2, IPO7, IQSEC2, LBP, LILRA5, LIPC, LRRC17, LSR, LYVE1, MAN1A1, MAPK8IP3, MCF2L2, MLH3, MT1G, MTCH1, MYLK, MYOF, NMUR1, NUDT9, OTC, POPDC2, PTP4A2, RAB25, RIC8A, RNF144A, RORA, SEC62, SGSM2, SKIC3, SLC66A1, STAP1, TAF1B, TAX1BP1, TBL1X, TGM2, TIMM17A, TLK1, TLR1, TM6SF1, TMEM109, TRPC4AP, TSEN34, ZBTB6, ZDHHC3, ZNF771

Column: mmc4.xlsx-xCell_signatures_txt-Unnamed_92
Caption: Multimedia component 4
Genes (69): ALDH6A1, AMOTL2, ARFRP1, ARL8B, BTN3A3, CCR2, COMMD8, CXCR6, DCLRE1B, DIPK2B, DLEC1, DNASE2B, EIF2AK1, FANCI, FXYD7, GPR68, H2BC17, HIBCH, HNRNPA0, HPS6, HTATIP2, JMJD6, LAPTM4A, LCAT, LILRB1, LONRF3, MAN1A1, MIIP, MLLT11, MRPL20, MT1X, MTCH2, NGLY1, NNMT, NOC2L, PAH, PICK1, PITRM1, PLK4, PSTPIP1, PWP1, RAD50, RHOF, RNPS1, RTN1, S100A14, SEMG2, SNUPN, SOCS3, STAB1, STK16, TBL2, TBXAS1, TECPR2, THY1, TMEM185B, TMEM33, TMPRSS11D, TNFRSF12A, TSPAN7, TYR, UBXN4, USP15, WDR41, YAP1, ZEB2, ZFAND3, ZNF675, ZNHIT1

Column: mmc4.xlsx-xCell_signatures_txt-Unnamed_93
Caption: Multimedia component 4
Genes (65): ABI2, ACTR1B, AHSA1, ARPC1A, ARPP21, CBX3, CD300C, CDIPT, CERT1, CIAO1, CLPP, COPS6, CUL7, DLK2, FARP2, FOXD3, GIPC1, HDAC7, HJURP, HNF1B, IL20RA, JMJD6, KLHL26, KLRG1, LECT2, LY86, MAOB, MBOAT7, MMRN2, MORC1, MRPL3, MS4A4A, MT1F, MTMR14, MXRA8, MYL9, NECAP2, NR2E3, NSUN3, OPA3, ORM1, PKNOX2, PLA2G6, PRKD2, RRS1, RUVBL1, RYR2, SCFD1, SEC22A, SERPINA5, SF3B2, SI, SIGLEC7, SPAG9, SYNPO2L, TIMP1, TMEM127, TMEM59, TMEM70, TMSB15A, TRPC3, TTC27, TYRP1, ZC3H15, ZNF768

Column: mmc4.xlsx-xCell_signatures_txt-Unnamed_94
Caption: Multimedia component 4
Genes (64): ACTR10, ARFRP1, ARL8B, ATP6V1D, BFSP2, C1orf116, CALCOCO2, CBX6, CD101, CD96, CHD9, CUL7, CUX2, ESS2, ESYT1, FAM124B, FRS3, GORASP1, HDHD5, HPS6, IGF2BP3, LGALS4, LILRA1, LRRN3, LSM1, MAT1A, MCM10, MT1G, NCKAP1, NIT2, NPTN, NR2F1, OBSCN, OLAH, OTC, PCK1, PCSK6, PJA2, RAB35, RBM34, RCN3, SCN1A, SEC63, SLC5A4, SNX5, SPON2, SSNA1, STAM2, STMN2, TIMP2, TMEM147, TMSB10, TRAPPC3, TRIM10, TTC23, UBA7, UBE2D4, UBE2Z, UBXN6, WDR11, WDR12, WWP2, XYLB, ZNF208

Column: mmc4.xlsx-xCell_signatures_txt-Unnamed_95
Caption: Multimedia component 4
Genes (65): ABCB1, ADAMTS12, AIPL1, ALPK3, AP1M2, ARMH3, ASPN, ATP6V1H, BTN2A1, CENPN, CLEC5A, COLQ, ECPAS, ERG28, GRAP2, HSPB7, HTATIP2, IPO7, IRS4, KCMF1, KCNAB1, KIF17, KLRG1, LILRB1, LILRB3, LIPC, LYVE1, MAP3K13, MBL2, MMP28, MRPS28, MT1X, MYCT1, NAALADL1, OSBPL11, PABPC4, PAH, PCK1, PGRMC1, PLXNC1, POSTN, RABGEF1, RGS19, RRP1B, SCN2A, SEC61A1, SF3B4, SIGLEC8, SLC38A7, SLC5A5, SPATA7, STUB1, SUSD4, TGFB1I1, TMEM115, TNIP2, TNS1, TOM1L2, VGF, XPOT, YKT6, ZC3H15, ZFTA, ZKSCAN3, ZMPSTE24

Column: mmc4.xlsx-xCell_signatures_txt-Unnamed_96
Caption: Multimedia component 4
Genes (65): ABCB4, AKAP3, AP3B2, ATG5, BEX1, CABIN1, CCDC47, CD160, CD96, CHCHD2, COPS6, GIT1, GLT8D1, GORASP2, HKDC1, HMG20B, HMGN4, HPGDS, IL17RC, LILRA2, LILRB2, LIPF, LONRF3, LYVE1, MAN1A1, MAP7D3, MPIG6B, MT1G, NES, NMUR1, NOP10, ORM1, PBK, PGLS, PREB, PTGES3, RANBP3, RANBP9, RAX, RNF34, SCRG1, SEC61A1, SEC61B, SERPINA1, SERPINA5, SH3GL2, SLC6A1, SLCO5A1, SMC5, SPEG, SSX3, STIP1, STRAP, SUCLG1, TGFB2, TMBIM4, TPM1, TRIP4, TULP4, TXNL4B, USP36, WARS1, YIPF2, ZBED2, ZFP30

Column: mmc4.xlsx-xCell_signatures_txt-Unnamed_97
Caption: Multimedia component 4
Genes (65): ABCC9, ADPGK, ALX1, ATF7, ATXN2L, BRSK2, COG4, COPS6, DOLK, ELMO3, FERRY3, FRS2, FTO, GALR2, GFOD2, GGA1, GLIPR1, GLYAT, GNLY, H6PD, HMGN4, KLK14, LILRB4, MAT1A, METAP1, MRPL15, MT1M, MYL12A, NME5, NUAK2, OGFR, PCDH12, PCK1, PCSK6, PDIA6, PKNOX2, PLA2G2A, PRMT8, PUF60, RBM25, REM1, RGS9, RTN3, SERPINA1, SLC1A6, SLC35A5, SLC6A11, SPC25, STUB1, STX8, STYXL1, TASL, TBL2, TESK2, TFG, TMED1, TNFRSF12A, TOM1L2, TPM2, TRPC4, UBXN6, USP48, UTP3, WDR11, ZNF510

Column: mmc4.xlsx-xCell_signatures_txt-Unnamed_98
Caption: Multimedia component 4
Genes (62): ABCB1, ABI2, AHCTF1, ALDH6A1, BTBD1, CDC123, CEPT1, CPSF4, CRISPLD2, CXCR6, DERA, DKKL1, DLGAP5, DNAJC12, DOT1L, DPM1, EMILIN1, F11R, FBXL5, FKBPL, GPNMB, HMGXB3, ICMT, KERA, LEFTY1, LYPLA2, MRPL9, MRPS28, MRS2, MTTP, NGRN, NMUR1, OSBPL9, PADI2, PCCA, PLVAP, PODNL1, PWP1, RAB35, RPL13A, RTN4, SERPINA4, SERPINF2, SHQ1, SLC10A2, SLC13A2, SLC35B1, SLC6A1, SMC2, SORBS2, SPARCL1, SPTBN5, TMEM126B, TNFSF4, TNS4, TXLNA, UCP2, WDR47, WTAP, WWP2, YAP1, ZFTA

Column: mmc4.xlsx-xCell_signatures_txt-Unnamed_99
Caption: Multimedia component 4
Genes (62): ABCB4, ADAMTS8, ADI1, AKAP13, ALS2CL, ANKS1B, ARHGEF11, ARPC2, B3GNT4, CACNA1G, CCNB2, CD2AP, CDC37, CEACAM21, CLEC10A, CLEC4E, COLEC10, COPS8, CPSF1, CREB3L1, CXCR6, FILIP1L, HAMP, HMGN4, IBTK, IFI44, IGF2BP3, KIF21B, LILRA5, MBTPS2, MKRN2, MRPS16, MRTFB, MT1F, MYLK, NAE1, NDOR1, NUDT9, NUP37, PCK1, PHF20L1, POFUT2, PON1, PPFIBP2, PRG4, SERPINF2, SLC13A1, SLC8A1, SNRNP200, SNTG2, SRCAP, TCEAL4, TIMM17B, TMEM115, TMEM9B, TOP3B, TUSC2, UCHL1, VTI1B, WT1, YIPF2, ZNF549

Column: mmc4.xlsx-xCell_signatures_txt-Unnamed_100
Caption: Multimedia component 4
Genes (59): ADM2, AMOTL2, ANGPTL7, ARC, BET1L, CAMKK2, CD160, CDCA3, CLCA4, CLEC1A, CNKSR1, DDX19A, DDX56, EID1, EIF2B5, ERLIN1, FAM107A, FXYD1, GMEB1, GORASP2, HAMP, INA, IQGAP2, ISCU, JMJD6, KANK3, KCNAB2, LMOD1, LONP1, LYPD1, MRPL40, MT1G, MUL1, NID2, NNMT, PAX8, PGRMC1, PLXDC1, PODNL1, PSMD14, PZP, RDH11, RRAS2, RRH, SERP1, SERPINA1, SERPINF1, SLAMF8, SNAP25, SPIN1, SSX5, STK25, STRAP, TAF1B, TIPRL, TMCC2, TMEM33, TREX1, VCAM1

Column: mmc4.xlsx-xCell_signatures_txt-Unnamed_101
Caption: Multimedia component 4
Genes (58): AFG3L2, ARHGEF15, ARHGEF16, BFAR, BTBD8, CALCOCO2, CAPN10, CCL16, CCR9, CD160, CNPY2, DNASE2B, DYSF, ECD, FERRY3, FSTL4, FUBP3, GABARAP, GIMAP6, GIT1, GNLY, GNMT, GP6, GPR85, HDAC11, HS3ST3B1, IFI44L, IFITM1, IGF2BP3, KLRG1, LILRB1, MAP7D3, NFASC, NOP10, NTN1, OLFML2A, ORM1, PC, PLK4, PON1, PSTPIP1, RAB33A, RPL36, SEC61G, SERPINA1, SERPINA4, SLC12A5, SNCG, SVEP1, TAC1, TMED9, TMEM184B, TSLIG3A, TUSC2, VPS33A, WNT5A, ZBTB7A, ZNF444

Column: mmc4.xlsx-xCell_signatures_txt-Unnamed_102
Caption: Multimedia component 4
Genes (56): ABCC8, ABI1, ADAM12, AGTPBP1, BUB3, C19orf53, CD300C, CD96, CEP250, CIAO1, CLEC1B, CORO7, CSPP1, CXCR6, DOC2B, ENTREP3, FBXL8, FHL5, FNDC8, GAS7, GMPR2, GPR162, HNRNPA0, KLHL1, LZTS1, MCTS1, MRS2, NBAS, NRXN3, NSUN3, OTC, PCCA, PDCD10, PLA2G2A, PMPCA, POLR1G, POP4, PXMP2, RALY, RNF167, RPH3A, RRAS2, SERPINF2, SLC2A2, STX12, SULF1, TCEAL4, TLL2, TM9SF1, TMED9, TMEM127, TMEM87A, TUSC2, UBXN6, YAP1, ZZZ3

Column: mmc4.xlsx-xCell_signatures_txt-Unnamed_103
Caption: Multimedia component 4
Genes (55): ACTR10, ADAM19, ADAM30, ALG5, ARHGEF15, ASPN, ATP1B4, BCL2L11, CD101, CD93, CDIPT, CLEC3B, COMMD4, CUX2, DBF4, DCAF7, DHRS7B, DIDO1, ELOVL1, ERAL1, ERP29, FRMPD4, FXYD1, HAMP, ICOS, IKZF3, IL17RC, LAX1, LILRA1, LIMD2, LMOD1, MFAP5, MXRA5, NLGN1, NRXN1, PAH, PARK7, PCDH12, PCK1, PIR, PRDX4, RARRES2, REEP1, SERPINF2, SLC6A1, SPIN1, TAOK3, TCTN2, TINF2, TTLL5, UBXN6, VAMP2, VENTX, WDR46, ZNF446

Column: mmc4.xlsx-xCell_signatures_txt-Unnamed_104
Caption: Multimedia component 4
Genes (55): AAK1, ARPC4, ATG5, ATP10B, ATXN10, BIN2, CD160, CLDN14, CPSF7, CYTH4, CZIB, DLEC1, DNAJC28, DNASE2B, ENPP1, EXOC1, FZD7, GABBR2, GMPPA, GPR63, GRAP2, IFT25, IL17RC, KCMF1, KDELR1, LBX1, LILRB3, LRRC15, METAP2, MMRN1, N4BP3, OASL, PCOLCE2, PON1, RABGEF1, RBP4, SERP1, SERPINA5, SEZ6L, SF3B4, SLC30A5, SLC7A2, SNW1, SP140, SPEN, ST7L, STIP1, SYP, TCTN3, TM9SF1, TMX1, TNFSF10, TNNT2, TTLL5, UBIAD1

Column: mmc4.xlsx-xCell_signatures_txt-Unnamed_105
Caption: Multimedia component 4
Genes (56): ACSBG1, AGGF1, ANKRD28, ARFRP1, ASCC3, ATG5, AURKAIP1, C7orf25, CAPN10, COL5A3, DOT1L, EMCN, GGA2, GNLY, GREM1, GUF1, KDM6B, KIF2C, LAS1L, LILRA2, LRRC15, MRPL22, MYOF, N4BP3, NAALADL1, NCBP2, NCKIPSD, PADI4, PCK1, PRDX4, PROM1, PRPF19, PRRC1, PSMF1, PZP, RARRES2, RGS5, SALL1, SEC24A, SERPINA1, SHANK1, SLC22A1, SLC35A5, SPATA7, SPOCK2, STAB1, STMN4, SULT4A1, TAC1, TBK1, TNFRSF14, TNNT3, TSLIG3A, TULP4, XPOT, ZBTB1

Column: mmc4.xlsx-xCell_signatures_txt-Unnamed_106
Caption: Multimedia component 4
Genes (55): ABCB1, ABT1, ADO, ANKRD1, ARHGEF12, BAG3, BTBD7, CACNA1H, CCL16, CD93, CELA2B, CEP250, CHAF1A, FERRY3, FTCD, HECW1, HMGXB3, HNRNPUL1, HPS4, ICOS, INPP4B, JAKMIP2, KDELR2, KIF26B, MAPKAP1, MCF2L, MS4A6A, NPTN, OGFR, PDE5A, PRRC1, RAMP3, RBP4, SCAP, SDC2, SEC62, SERPINF2, SETBP1, SMC2, SOX18, SPINK1, STAB1, STRN4, STX8, TMEM165, TMEM87A, TNP2, TRAT1, TRIM3, TRIM9, TSSK2, UIMC1, UNC45A, ZC3H7B, ZNF358

Column: mmc4.xlsx-xCell_signatures_txt-Unnamed_107
Caption: Multimedia component 4
Genes (54): ABCB4, ADAM19, ADCK2, ATF6, CA14, CLEC4A, CLIC3, CMPK1, CORIN, CRB1, CXCR6, DLGAP5, ELMO1, EXOC7, FBXO22, G6PC3, GLMN, GLYAT, GOLGA7, GPATCH2, GYG2, IFT38, IKZF3, KLHL18, LILRB2, LRRTM2, MDN1, MMADHC, MRPL40, NEDD4L, PANK3, PCDHA6, PCDHGA11, PON1, PREPL, RER1, ROBO4, RTN4, SALL1, SEC61B, SLC16A8, SLC2A2, SRPX2, SUN1, TAT, TCEAL2, TRA2A, TSPAN7, TTC17, UBN1, USH2A, WWP2, YIPF1, ZNF358

Column: mmc4.xlsx-xCell_signatures_txt-Unnamed_108
Caption: Multimedia component 4
Genes (53): AAK1, ABCB9, ADIPOR1, AKAP13, ANKS1A, BCKDK, CACNA1H, CD300A, CLDN6, CPAP, CSTF2T, EFEMP2, EMILIN1, FBXO24, GMEB1, GPR137, GPR171, IMPACT, IRGQ, KYNU, LAX1, LMAN2, LONRF3, MASP1, MELK, MRTFB, NDUFB11, NPHP4, POFUT2, PPCS, RANBP6, RWDD1, SDC2, SEC61A1, SERPINA1, SERPINA7, SHISA6, SIN3B, SKIC3, SLC6A1, SNAP91, TDRD7, TMEM50A, TNFRSF13B, TRAIP, TRPC3, TTLL5, TUBA8, UBIAD1, UQCRQ, VPREB1, VPS35L, ZMYND11

Column: mmc4.xlsx-xCell_signatures_txt-Unnamed_109
Caption: Multimedia component 4
Genes (53): ABCB9, ADAT1, CACNG3, CACNG5, CASS4, CCDC40, CHST5, CLDN1, COQ6, CPA4, CXCL13, DAAM2, DIRAS3, DNAJC16, FAM32A, G3BP2, GPR132, HAMP, INTS11, KCTD2, LYZL6, METTL9, MMADHC, NCKAP1, NPHP4, PLK4, PMFBP1, POMGNT1, PRRC1, PZP, RALY, RCAN2, RNF186, SACM1L, SAFB2, SCRG1, SELENOP, SERPINA4, SIN3B, SLC10A1, SLC13A4, SLC16A6, SLC7A2, STAB1, TIMM22, TM2D1, TMED10, TRAPPC4, TREX1, UGT2B4, ZNF16, ZNF208, ZNF471

Column: mmc4.xlsx-xCell_signatures_txt-Unnamed_110
Caption: Multimedia component 4
Genes (50): AIPL1, APOL1, ARL2BP, ATP13A1, CACNG4, CAND1, CCL27, CEP57, CHST12, COPZ2, CRLF1, CTDSP1, DIRAS3, DNAJC13, DNASE2B, DNPEP, EPN2, EXOC5, GABARAP, HARS2, HNRNPA3, IPCEF1, KCNAB1, KCTD2, KDELR2, KIF14, L1TD1, MCTS1, MDN1, MRPL17, MTO1, NRBP1, OR7A5, POP4, RET, RIGI, RLIM, SERPINF2, SLC22A1, SLC2A2, SLC49A3, TMED7, TMEM39A, TPX2, TUBA1B, UBE2L6, UBQLN2, VPS54, YIF1B, ZNF214

Column: mmc4.xlsx-xCell_signatures_txt-Unnamed_111
Caption: Multimedia component 4
Genes (50): ACTR10, ADCK2, AKAP8L, AP3B2, ARPP19, BEST2, CA14, COL5A3, CSTF2T, DACT1, DCLRE1A, DCTN4, DHRS3, EDC4, FBXO3, FCF1, FXYD1, GLOD4, HRH4, HSD17B6, IL32, IQSEC3, ITM2A, KIAA1614, KLHL12, LMBR1L, LSM14A, MATR3, MMRN2, MRPL15, MTCH1, MTHFD2, NCDN, PDLIM3, POFUT1, PRG3, RNASE4, RPH3A, SETD3, SLC24A2, SLC30A4, SLC6A1, SPINK1, SRRT, STMN2, TRIM32, UFSP2, WASHC4, WDR45, YIF1A

Column: mmc4.xlsx-xCell_signatures_txt-Unnamed_112
Caption: Multimedia component 4
Genes (51): ABCB11, ACBD3, ADAMTS2, ADAT1, ARL2BP, CCDC88A, CCL16, CD93, CISD1, CLEC1A, CNIH4, COPS4, COPS8, DBF4, DKKL1, EDA2R, FAM120A, FAM124B, FBXO9, FCF1, FGF23, G6PC3, HIGD2A, KLK8, MTCH1, NSUN3, PCSK1N, PDLIM7, PIP5K1B, PON1, RANBP9, RWDD1, SAR1A, SCAMP2, SCARA3, SEC24A, SEC63, SLC10A1, SLC7A11, SOX13, SPP1, STAP1, STX12, SUN1, TAB1, TAT, TMEM184B, TRAPPC2L, TRMT2A, TXNL4B, WDFY3

Column: mmc4.xlsx-xCell_signatures_txt-Unnamed_113
Caption: Multimedia component 4
Genes (50): AHDC1, AKR1D1, ARPC2, ARPC4, CCDC40, CLDN17, CLEC1A, DCLRE1B, DDX47, DDX56, ELOVL1, ERLIN1, FBXO21, FNDC3A, KCNMB4, LMTK1, LRRC3, LTB4R2, METTL3, MGAT4A, MKRN2, MTCH1, MTCH2, MXRA8, NCAPD3, NEU3, PAPPA2, PPP1R3C, PRKD3, PROZ, RNF11, RPH3AL, RPUSD2, RSL24D1, SEL1L, SEMA3E, SERPINA7, SIK3, SLC22A1, SPARCL1, SPEN, SPIN1, STIP1, TBC1D16, TCL1A, THAP10, TMED7, TRAPPC4, TRMT2A, ZBTB7A

Column: mmc4.xlsx-xCell_signatures_txt-Unnamed_114
Caption: Multimedia component 4
Genes (48): ADAMTS3, ADI1, BCAS2, BFAR, BMP10, CCDC90B, CDC40, CIAPIN1, DCTN5, DDX47, DNAI1, ERC1, GABARAPL2, H2BC13, HEPH, IFIT5, ISG15, KDELR1, KIF2C, KYNU, LILRB1, MBTPS2, MOSPD3, MTCH2, OLFML3, PPFIA2, PRKD2, PROX1, PRX, RAD50, RALY, RNF167, RPUSD2, SCG3, SEC11A, SETX, SLC1A1, SLC30A5, SPAG5, SPINK1, SRRT, STX17, SULT2A1, TSPAN13, TXN2, UGT2B4, VPS4A, ZNF426

Column: mmc4.xlsx-xCell_signatures_txt-Unnamed_115
Caption: Multimedia component 4
Genes (48): ACAP2, APOL1, AZIN1, CD300C, CNKSR2, DNAJA2, EIF3L, FAF1, FBXL8, FN3K, GAL3ST1, GMPR2, GPKOW, GREB1, HUNK, IBTK, KDM6B, MAGEF1, MAPKAP1, MAST1, MBOAT7, MRC2, NPTN, PCDH12, PGLS, PSMD14, PXMP2, QPCT, RASL10A, RCN3, SERINC3, SLC2A2, SNX13, SPP1, SRPRB, STX18, SYNJ1, TAT, TM4SF5, TOR1AIP1, UCHL5, UNC5C, VPREB3, VPS4A, WDR11, YIF1B, ZDHHC24, ZFTA

Column: mmc4.xlsx-xCell_signatures_txt-Unnamed_116
Caption: Multimedia component 4
Genes (48): ABCB11, ACBD3, ACTR10, AKR1D1, ANAPC2, ATP6V1D, C7orf25, CACNA1G, FAIM2, FKBP10, FSCN3, GANAB, GFPT2, GLMN, HDHD5, HSD17B6, KLRG1, LILRB5, LONRF3, MAEA, MLH3, NEU3, NR1H4, OS9, P2RY13, PADI4, PODXL2, POM121L2, PRDM14, PRKD2, RARRES2, RWDD1, SERPINA7, SIPA1L3, SIT1, SLC10A1, SLC39A6, SPOCK2, SPTBN5, STAB1, TCTN3, THUMPD1, TINF2, TRNAU1AP, WDR13, ZFYVE16, ZMYM1, ZNF771

Column: mmc4.xlsx-xCell_signatures_txt-Unnamed_117
Caption: Multimedia component 4
Genes (47): ABCB11, ADAM7, ARHGAP26, ASTE1, ATG9A, C7orf25, CD96, CLSTN2, DDN, EIF2AK1, EMCN, FBXL4, FBXO11, GAPDHS, HS3ST3A1, IMP3, INA, KBTBD11, KLHL18, MAGEF1, MRPS28, NECAP2, NXF3, PARD6A, POMP, PPIH, PUF60, RAB35, RBP4, RNF144A, RUVBL2, RWDD1, SCFD1, SLC17A4, SLC22A1, STX12, SULT2A1, TAS2R14, TBC1D10B, TCEAL4, TDO2, TMED10, TREM1, TRMT112, TUT1, VSX1, ZBTB32

Column: mmc4.xlsx-xCell_signatures_txt-Unnamed_118
Caption: Multimedia component 4
Genes (46): ABCB9, ABCF3, ACTL7A, AHNAK, AKAP4, ANAPC2, ANKS1A, ARHGAP15, ATP6V1D, BTBD1, CACNA2D2, CALY, CHD9, CHST8, CMPK1, EDIL3, EMILIN1, EXOC7, FBXO22, FOXD3, FSTL4, GIT1, GPKOW, HS3ST3A1, MIOS, MORC1, MRPL9, MYOF, OGFR, PCDHGB5, PFDN6, PGLS, PROZ, SALL1, SF3B4, SLC17A2, SPINK1, TAT, TBC1D17, TFPI, TPX2, TRIM14, UFC1, WNT16, XYLT1, ZNF117

Column: mmc4.xlsx-xCell_signatures_txt-Unnamed_119
Caption: Multimedia component 4
Genes (47): ACTL6B, ALDH1A2, BTBD8, CDH19, CHMP4A, CHST12, CPNE6, DNAJC13, ERGIC3, ETAA1, FAM32A, FTO, GLT8D2, GPKOW, GPR171, HMGN4, HP1BP3, HPS5, ISCU, KYNU, LRRC17, LSM1, MAP4K5, MRPL15, NCDN, PCDHGA1, PDIA2, PTPRT, REC8, RPS6KC1, SDC2, SERPINA7, SLC35E1, SLC38A12, SLCO1B1, SLCO1C1, SOX18, SPATS2, SPP2, TACC3, TM2D1, TM4SF4, TRAPPC4, UBR2, ZC3HAV1, ZEB2, ZKSCAN3

Column: mmc4.xlsx-xCell_signatures_txt-Unnamed_120
Caption: Multimedia component 4
Genes (46): ACSL6, AHDC1, ARL4C, BTN3A3, CABP5, CNIH4, DDA1, DDX4, EID1, EIF3M, FAM120A, FARP2, FBXL5, GATAD2A, GNLY, GPR173, MPIG6B, NXPH3, OSTM1, PDE11A, PHOX2B, PNMA3, RAB33A, RABGEF1, RACGAP1, RNF11, RNPEPL1, ROBO4, RTRAF, SEC61G, SELENBP1, SIN3B, SLC12A8, SLC22A7, SLC2A2, SLC49A3, SNW1, SPATS2, SULT2A1, SVEP1, TDO2, TREX1, TTR, UBE2Q1, UFC1, ZC3H14

Column: mmc4.xlsx-xCell_signatures_txt-Unnamed_121
Caption: Multimedia component 4
Genes (47): AMBRA1, ANO2, ANP32B, CLEC1A, CREB3L1, CUTA, DCTPP1, DNAJC13, EIF3K, F11R, FAIM2, FBXO38, G6PC3, GADD45G, MIS12, MRPL20, MSLN, MYL9, NPTN, NRXN3, OTULINL, PODNL1, PTPN18, RAX, RNF167, SAC3D1, SAR1A, SCRG1, SEZ6L, SLC25A32, SLC25A38, SLC43A3, SLC6A1, SMC2, TAT, TBX21, TFEC, TM4SF4, TM4SF5, TMED9, TMEM59L, TNFRSF13B, UGT2B4, ULK4, USP36, WASL, XYLB
